Paper: PMC9012286 (part 2 of 2)
Source: Rummagene, which extracts columns of genes from supplementary tables. Genes are given as human symbols even where the study used another organism, and not in the table's order.

Column: jci-132-157281-s195.xlsx-DEG_10clusters-gene_8
Caption: Supplemental data set 1
Genes (193): ACAP1 ACOT7 AHCYL1 AIP ALDOC ALYREF ANAPC15 APBB1IP ARHGDIA ARLN ASPM ATAD2 ATP5PD ATP6AP2 BLOC1S1 BOP1 BSG CBX5 CCDC124 CCDC167 CDK4 CENPF CENPV CENPX CHCHD1 CLPP CNOT7 COX14 COX20 CTDNEP1 CTSC CYB5R3 CYC1 CYTH1 DCXR DDHD1 DHCR7 DMAC1 DYNLRB1 EEF1B2 EI24 EIF6 EMC6 EMD ENO1 ERG28 ERGIC3 ESD ESF1 EVL FIBP GAMT GAPDH GOLGA4 GOLGB1 GRHPR GTF2H5 GZMK H1-3 HELLS HLA-A HNRNPA2B1 HNRNPA3 HNRNPU HSBP1 HSD17B10 ID3 IER2 IFI6 IGFBP2 IL2RG ISG15 JUN KCNAB2 KDELR1 LAMTOR2 LBR LGMN LMAN2 LRRC75A LSS LY6E MAD2L2 METTL26 MGMT MIEN1 MIF MKNK2 MLXIP MPC1 MRPL12 MRPL34 MRPL37 MRPL4 MRPL41 MRPS11 MRPS34 MT-ATP6 MT-CO1 MT-CO2 MT-CO3 MT-CYB MT-ND1 MT-ND2 MT-ND3 MT-ND4 MT-ND4L MT-ND5 MTCH2 MTX1 NAA10 NARF NAXE NBDY NDUFA9 NDUFB5 NDUFS3 NDUFV1 NHP2 NIT2 NKTR NME4 NUCLEOLIN NUTF2 PAXX PDHB PDLIM1 PFN1 PGK1 PHB2 PIN4 POP5 PSMA2 PSMD11 PUF60 RAC2 RALY RER1 RHOC RNF167 RNF181 RNF5 ROMO1 RPL10 RPL13A RPL18A RPS21 RPS26 RPS8 RRM2 RUVBL2 S100A4 SAMD1 SF3B1 SLC25A11 SMARCA5 SMC4 SMDT1 SNRPN SNX17 SSNA1 SUCLG1 TAF1D TBCB TERF1 THYN1 TIMM17B TM7SF2 TMEM107 TMEM147 TMSB4X TOMM40 TPI1 TPR TRIM28 TRMT6 TSPAN7 TSTD1 TUBA1B TWF2 TXN2 UBA1 UBE2C UBE2N UBTF UBXN1 UCP2 UQCRFS1 USP11 VAMP2 VKORC1 WDR83OS YDJC

Column: jci-132-157281-s195.xlsx-DEG_10clusters-gene_9
Caption: Supplemental data set 1
Genes (178): ABCB10 ACACA ADA AFF3 AHCY ANP32E ANXA2 APLP2 APMAP APRT ARHGAP30 ARL4C ARPC2 ARPC5 ATP5PD ATRX AUTS2 B2M BAHCC1 BCL11B BOP1 CALR CD3E CD3G CD48 CD96 CD99 CDK6 CENPV CFLAR CHD3 CHI3L2 CLIC1 COPS9 CORO1A COTL1 CST7 CXCR4 DAD1 DCXR DEK DHFR DNAJC1 DTYMK EBNA1BP2 EGR1 EIF5A ELOVL5 EOMES ESF1 EVL FABP5 FTH1 FYB1 GAPDH GCSH GIMAP4 GLOD4 GLUL GPR174 GZMA GZMM HES4 HIGD2A HLA-B HSP90AA1 HSPA8 HSPD1 IER2 IGFBP2 IGLL1 IKZF2 IL32 IRAG2 IREB2 ITM2A ITM2B ITM2C JUN KDM6B LARS1 LCP1 LY9 LYRM4 MACF1 MAT2A MDH1 MDM4 MICOS10 MKI67 MKNK2 MLEC MRPL40 MRPS25 MSI2 MT-CO3 MT-ND3 MT2A MYB MYC NCBP2 NETO2 NKG7 NME1 NSD3 ODC1 ORAI1 OSTF1 PCM1 PFN1 PIK3R3 PMEPA1 POLR2I POLR2L PRKCA PSAP PTMA PTPRC RAD21 RANBP1 RASGRP1 RASSF5 RB1 RCN2 REST RGCC RNASEH2C RNF168 RORA RPL12 RPL27A RPL28 RPL36 RPL8 RPLP0 RPS10 RPS12 RPS2 RPS23 RPS28 RUVBL2 S100A4 SERINC5 SH2D1A SIT1 SKP1 SLAMF7 SLC4A7 SMARCA4 SNF8 SPOP SRGN SRM SRSF11 SRSF7 SSBP2 STAG2 STK17A SYNE2 SYNRG TCF7 THEMIS THOC7 TMSB10 TRAPPC2L TSPAN7 TYW3 UBE2G2 UHRF1 UQCC2 UTRN VDAC3 VPS13C WSB1 YBX3 YWHAZ ZC3H13 ZFP36L2

Column: jci-132-157281-s195.xlsx-DEG_DMSOvAZD-Unnamed_0
Caption: Supplemental data set 1
Genes (8): CALR EIF5A GLUL HLA-B HMGCS1 IGFBP2 MT-ND5 RPL36A

Column: jci-132-157281-s195.xlsx-DEG_DMSOviBET-Unnamed_0
Caption: Supplemental data set 1
Genes (505): AAK1 ABCB10 ABLIM1 ACAT2 ACLY ACTG1 ACTN4 ADA ADAM10 ADD3 ADI1 AEBP1 AHSA1 AIF1 AKAP9 AKR7A2 ALYREF ANAPC11 ANAPC16 ANP32B APLP2 ARHGDIB ARID4B ARIH1 ARL3 ARL6IP1 ARPP21 ARRDC3 ARRDC4 ATF4 ATP5MC1 ATP5PD ATP6V0A1 ATXN7L3B AUTS2 B2M BBLN BCAT1 BNIP3 BNIP3L BORCS7 BRD2 BST2 BTF3 BTG1 BTG2 BUB3 BUD23 C12orf57 C1QBP C21orf58 C6orf89 CACYBP CALM1 CALR CAMK4 CASP8 CBX5 CCDC34 CCDC92 CCNL1 CCT3 CCT4 CCT5 CCT6A CCT7 CCT8 CD3E CD7 CD82 CD84 CDC5L CDK6 CDKN1B CDKN2D CDT1 CENPV CEP85L CGGBP1 CHCHD2 CHD3 CHI3L2 CIRBP CLIC1 CLK1 CLPP CMC1 CNBP COMMD3 COMMD6 CORO1A CORO1B COTL1 COX17 COX20 COX6A1 COX6C COX7A2 COX8A CTSG CUTA CXCR4 CYCS CYFIP2 DAD1 DAZAP1 DCP2 DCTN3 DCXR DDHD1 DDIT4 DDX17 DDX21 DDX3X DDX5 DDX6 DGCR6L DHCR24 DHCR7 DKC1 DMAC2L DNPH1 DNTT DYNC1LI2 DYNLL1 DYNLL2 EBP ECH1 EFCAB14 EGR1 EID1 EIF2S2 EIF4B EIF4EBP2 EIF4G2 EIF5A ELF1 ENO1 EPM2AIP1 ERG28 ERV3-1 FABP5 FADS1 FAM133B FAM162A FAM89B FARSA FASN FBL FDFT1 FDPS FKBP4 FLNB FRYL FTH1 FUS GABARAPL2 GADD45GIP1 GAPDH GCSH GDF11 GFRA1 GLG1 GLIPR2 GLUL GNA15 GNAS GNL3 GPATCH4 GPI GRN GSK3B GSTO1 GSTP1 GSTZ1 GTF2H5 GTF3A GTF3C6 GYPC H1-0 H1-10 H2AX H2AZ2 H3-3A H3-3B HAPSTR1 HDGF HEXIM1 HIGD2A HLA-A HMGA1 HMGB2 HMGCR HMGCS1 HMGN2 HNRNPA0 HNRNPA1 HNRNPH1 HP1BP3 HSD17B7 HSP90AA1 HSP90AB1 HSPA8 HSPD1 HSPE1 IARS1 ICAM2 ID1 ID2 ID3 IDH2 IDI1 IER2 IER3 IFI16 IGF2R IGFBP2 IGLL1 IKZF2 IL32 INSIG1 INTS6 IPO5 ITGB1 ITM2B ITM2C JAK1 KDM5B KDM6B KIDINS220 KMT2C KPNA2 KRCC1 LARS1 LCK LDHA LDHB LDLR LEF1 LGALS1 LGALS9 LMO4 LNPEP LRP12 LRRC1 LSM7 LSS LY6E LYRM2 LZTFL1 MACF1 MAGED1 MAP1LC3B MARCKSL1 MAT2A MBD5 MCM7 MCRIP1 MDH2 MED17 METAP2 METTL26 MIDN MKNK2 MMP24OS MPC1 MRPL12 MRPL3 MRPL54 MRPS15 MRPS33 MRPS6 MSMO1 MT-CO1 MT-CO2 MT-CO3 MT-CYB MT-ND3 MT-ND5 MT-ND6 MTHFD2 MVD MXD4 MYB MYC MYL6 MYO1G MYO7B MZT2A MZT2B NAA38 NBDY NCOA3 NDUFB1 NDUFB10 NDUFB2 NDUFB3 NDUFS6 NEK7 NFYA NHERF1 NHP2 NME1 NME4 NOLC1 NOP56 NOSIP NPM1 NUCLEOLIN NUDC NUDT8 OAZ1 ODC1 OST4 P4HA1 PA2G4 PAFAH1B1 PAFAH1B3 PAICS PAIP2 PARP14 PBRM1 PCBP2 PDE3B PDIA6 PDLIM1 PECAM1 PFDN2 PFN1 PGK1 PGM2L1 PHB1 PHF20L1 PHGDH PHPT1 PIAS1 PIK3R1 PIK3R3 PIP4K2A PKM PNISR PNRC1 PNRC2 POLD2 POLE4 POLG POLR2A POLR2L PPA1 PPIA PPM1L PPP1R10 PPP1R12A PPP1R14B PRDX5 PRKCA PRKCB PRKDC PRMT1 PRMT2 PRXL2A PSAP PSAT1 PSMB6 PSMB8 PSME2 PTEN PTP4A2 PTPRC PTPRK QPRT RAB33A RABIF RAN RANBP1 RBM39 RBM4 RBM48 RNASEH2B RNASEH2C RPL22L1 RPL28 RPL29 RPL3 RPLP1 RPS11 RPS15 RPS17 RPS20 RPS28 RSL1D1 RSRP1 RTF1 RUNX1 RUVBL2 SCAND1 SCD SEC61G SECISBP2 SELENOW SERBP1 SERTAD2 SESN3 SET SFPQ SIPA1L2 SIVA1 SKP1 SLA SLC12A6 SLC2A11 SLC38A2 SLC5A3 SLFN5 SMC4 SMDT1 SMIM14 SMIM24 SNAPIN SNRPA1 SNRPB SNRPD1 SNRPE SNRPF SNU13 SOX4 SPON2 SPPL2A SPTAN1 SQLE SRM SRSF10 SRSF5 SSBP2 SSRP1 STIM2 STK17A STK4 STOML2 STT3B SVBP SYNE2 TCERG1 TERF2IP TFDP2 TFRC TGOLN2 THEMIS TIMCC TIMM13 TIMM8B TKT TLE1 TLE4 TMBIM6 TMEM147 TMEM160 TMEM18 TMEM41B TMEM65 TMEM97 TMSB10 TMSB4X TNRC6C TOMM40 TOP1 TPM4 TPT1 TRIM33 TRIM8 TSC22D1 TSHR TTC14 TTC3 TUBA1B TUBB TUBB4B TUFM TXN UBA52 UBE2H UFC1 UQCRB USP11 USP47 UXT VAMP2 VPS29 WASF2 WDR26 WSB1 XRCC5 YARS1 YBX1 YBX3 YWHAZ ZFP36L1 ZKSCAN1 ZNF217 ZNF33A ZNF33B ZNF518A ZNF655 ZNF689 ZYG11B

Column: jci-132-157281-s195.xlsx-DEG_DMSOvAZDiBET-Unnamed_0
Caption: Supplemental data set 1
Genes (461): AAK1 ABLIM1 ACAT2 ACLY ACSF3 ACTB ACTG1 ACTN4 ADA ADD3 ADI1 AEBP1 AHSA1 AIF1 AKAP9 AKR7A2 ALDOC ALYREF ANAPC11 ANAPC16 ANP32B ANP32E APEX1 APLP2 ARGLU1 ARID4B ARID5B ARIH1 ARL6IP1 ARL6IP4 ARL6IP5 ARPP21 ARRDC4 ATF4 ATP5MC1 ATP5PD ATXN7L3B AUTS2 B2M BBLN BCAT1 BCL11B BIRC3 BNIP3L BST2 BTF3 BTG1 BTN3A2 BUB3 BUD23 BZW2 C12orf57 C1QBP C6orf89 CACYBP CALM1 CALR CAMK4 CBX3 CBX5 CCDC34 CCT2 CCT3 CCT4 CCT5 CCT6A CCT7 CCT8 CD3E CD48 CD82 CD84 CD99 CDCA7L CDK4 CDK6 CDKN2D CDT1 CDV3 CENPV CEP85L CHCHD2 CHD3 CHI3L2 CIAO3 CIRBP CNBP COMMD3 COMMD6 CORO1A CORO1B COTL1 COX20 COX6A1 COX7A2 CTSG CYCS CYFIP2 DAD1 DAZAP1 DCP2 DCTN3 DCTPP1 DCXR DDIT4 DDX17 DDX21 DGCR6L DHCR24 DHCR7 DKC1 DNTT DUSP2 DYNC1LI2 DYNLL1 EBP EBPL ECH1 EEF1A1 EEF1B2 EEF2 EGR1 EID1 EIF2S2 EIF3E EIF3I EIF4B EIF4G2 EIF5A ERG28 FABP5 FADS1 FADS2 FAM89B FARSA FASN FBL FDFT1 FDPS FIBP FKBP4 FLNB FNBP1L FTH1 GADD45GIP1 GAPDH GCSH GDF11 GFRA1 GLUL GNA15 GNL3 GPATCH4 GPI GRK3 GSTO1 GTF2H5 GTF3A GTF3C6 GYPC H1-0 H1-10 H2AZ2 H3-3A H3-3B HDGF HES4 HEXIM1 HLA-A HMGA1 HMGB1 HMGCR HMGCS1 HMGN2 HNRNPA1 HNRNPD HNRNPDL HSD17B7 HSP90AA1 HSP90AB1 HSPA8 HSPD1 HSPE1 IARS1 ICAM2 ID1 ID2 ID3 IDH2 IDI1 IER2 IFI16 IGFBP2 IGLL1 IKZF2 IL32 ILF2 INSIG1 IPO5 ITGB1 ITM2A ITM2B ITM2C JAK1 JAM3 KMT2C KPNA2 KPNB1 KRT10 LARS1 LCK LDHA LDHB LDLR LEF1 LGALS9 LIMD2 LMO4 LNPEP LRP12 LSM7 LSS LY6E LYAR MACF1 MAL MAZ MCM3 MCM7 METAP2 METTL26 MID1IP1 MKI67 MKNK2 MMAB MMP24OS MPC1 MRPL12 MRPL17 MRPL3 MRPS15 MRPS33 MRPS6 MSMO1 MT-ATP6 MT-CO1 MT-CO2 MT-CO3 MT-CYB MT-ND1 MT-ND2 MT-ND3 MT-ND4 MT-ND5 MTHFD2 MVD MYB MYC MYL6 MYO1G MYO7B MZB1 MZT2A NAA38 NACA NAP1L1 NASP NBDY NDUFB2 NDUFB4 NEK7 NFKBIA NHP2 NME1 NME4 NOB1 NOLC1 NOP56 NPM1 NPM3 NUCLEOLIN NUDC NUDT8 NXN OST4 P4HA1 PA2G4 PABPC1 PAFAH1B3 PAG1 PAICS PCLAF PDE3B PDIA6 PDLIM1 PECAM1 PFDN2 PFN1 PHACTR2 PHB1 PHGDH PHPT1 PIK3R1 PIP4K2A PKM PLAC8 PNISR PNRC1 POLD2 POLG POLR1D POLR2A POLR2L PPA1 PPIA PPM1G PPP1R12A PPP1R14B PRKDC PRMT1 PRMT2 PRXL2A PSAP PSAT1 PSMA3 PSMB6 PSMB8 PSME2 PTGES3 PTMA PTPRC QPRT RAB33A RACK1 RAD21 RAN RANBP1 RBM3 RBMS1 RDH11 RNASEH2B RNASEH2C RNF168 RPL10 RPL10A RPL13A RPL14 RPL21 RPL22L1 RPL24 RPL28 RPL29 RPL3 RPL34 RPL35A RPL38 RPL4 RPL5 RPL6 RPL7 RPL7A RPLP1 RPS23 RPS6 RPS7 RPSA RSL1D1 RSL24D1 RSRP1 RUVBL2 S100A10 SCAND1 SCD SERBP1 SERINC5 SESN3 SET SH2D1A SH3BP5 SH3KBP1 SINHCAF SIPA1L2 SIVA1 SLA SLC25A5 SLC25A6 SLC4A7 SLC5A3 SLFN5 SMDT1 SMIM14 SMIM24 SNRNP70 SNRPA1 SNRPB SNRPD1 SNRPE SNRPF SNU13 SOD1 SPON2 SQLE SREBF2 SRM SRSF5 SRSF7 SSBP2 SSR3 SSRP1 STIM2 STK17A STOML2 STT3B TAF1D TCERG1 TCOF1 TCP1 TFRC TGOLN2 THYN1 TIMCC TIMM13 TIMM8B TKT TMBIM6 TMCO1 TMED3 TMEM97 TMSB10 TMSB4X TNRC6C TOMM20 TOMM40 TPM4 TPT1 TRAPPC1 TSC22D1 TSHR TSPAN7 TTC14 TTC3 TUBA1B TUBB TUBB4B TUFM TXN TYMS UBE2H UFC1 USP16 USP47 USP7 VAMP2 VDAC1 WASF2 WDR26 YARS1 YBX1 YDJC ZKSCAN1 ZNF689

Column: jci-132-157281-s195.xlsx-DEG_iBETvAZDiBET-Unnamed_0
Caption: Supplemental data set 1
Genes (74): ABCB10 ACTB ACTG1 BIRC3 BNIP3 BRD2 C9orf78 CAMK4 CDK6 DDX3X DDX5 EEF1A1 EEF2 EIF3E EIF4A2 EIF4G2 ELOVL5 ENO1 FAM162A FDFT1 FYB1 H1-0 H1-10 H1-2 H1-3 H2AX H3-3B HES4 HEXIM1 HLA-B HMGB2 HNRNPA1 HNRNPDL HNRNPH1 IMPDH2 JUN LDHA MT-ATP6 MT-CO3 MT-CYB MT-ND1 MT-ND2 MT-ND4 MT-ND6 NEK7 NPM1 NRN1 PABPC1 PCBP2 PCLAF PCNA PGK1 PIK3R3 PTMA RPL10 RPL23 RPL24 RPL28 RPL32 RPL7A RPS10 RUNX1 SCD SLC25A5 SRSF2 SRSF7 TCF7 THEMIS TMSB10 TMSB4X TRA2B TSC22D1 UCP2 YBX3

Column: jci-132-157281-s195.xlsx-DEG_AZDvAZDiBET-Unnamed_0
Caption: Supplemental data set 1
Genes (511): AAK1 ABCE1 ACAT2 ACLY ACSF3 ACTB ACTN4 ADA ADD3 ADI1 ADISSP AEBP1 AHSA1 AIF1 AKAP9 AKR7A2 ALYREF AMD1 ANAPC11 ANAPC16 ANP32A ANP32B ANP32E APEX1 APLP2 APRT ARID4B ARIH1 ARL2 ARL6IP1 ARL6IP5 ARLN ARPP21 ARRDC4 ATF4 ATIC ATM ATP5MC1 ATP5MG ATP5PD AUTS2 B2M BATF3 BBLN BCAT1 BNIP3 BNIP3L BRIX1 BST2 BTF3 BTG1 BUB3 BUD23 BZW2 C12orf57 C1QBP C6orf89 CACYBP CALM1 CALR CAMK4 CBX3 CBX5 CCDC34 CCT2 CCT3 CCT4 CCT5 CCT6A CCT7 CCT8 CD3E CD3G CD48 CD82 CD84 CD99 CDK4 CDK6 CDKN1B CDKN2D CDT1 CENPV CEP70 CEP85L CHCHD2 CHD3 CHI3L2 CIRBP CNBP COMMD6 CORO1A CORO1B COTL1 COX20 COX6A1 COX6C COX7A2 COX8A CTSG CUTA CYC1 CYCS CYFIP2 DAD1 DAZAP1 DCP2 DCTN3 DCTPP1 DCXR DDIT4 DDX17 DDX21 DDX39A DHCR24 DHCR7 DKC1 DNAJA1 DNAJC1 DNTT DYNC1LI2 EBNA1BP2 EBP EBPL ECH1 EEF1A1 EEF1B2 EEF1E1 EGR1 EID1 EIF2S2 EIF3B EIF3E EIF3I EIF4B EIF4EBP1 EIF4G1 EIF5 EIF5A EIF5B EPM2AIP1 ERG28 ERH FABP5 FADS1 FADS2 FAM162A FAM89B FARSA FASN FBL FDFT1 FDPS FKBP4 FLNB FNBP1L FYN GADD45GIP1 GALNT1 GAPDH GCSH GFRA1 GLG1 GLUL GNA15 GNAS GNL3 GPATCH4 GSPT1 GSTO1 GSTP1 GTF2H5 GTF3A GTF3C6 GTPBP4 GYPC H1-0 H1-10 H1-4 H1-5 H2AZ1 H2AZ2 H3-3A H3-3B HDGF HES4 HEXIM1 HMGA1 HMGB1 HMGCR HMGCS1 HMGN2 HNRNPA1 HNRNPA2B1 HNRNPA3 HNRNPAB HNRNPD HNRNPDL HNRNPH3 HNRNPR HP1BP3 HSP90AA1 HSP90AB1 HSP90B1 HSPA8 HSPA9 HSPD1 HSPE1 IARS1 ICAM2 ID1 ID2 ID3 IDI1 IER2 IFI16 IGLL1 IKZF2 IL32 ILF2 ILF3 INSIG1 INTS6 IPO5 ISOC2 ITGA4 ITGB1 ITM2B ITM2C JAK1 KDM5B KDM6B KMT2C KNOP1 KPNB1 KRT10 LARS1 LCK LDHA LDHB LDLR LEF1 LGALS9 LMO4 LNPEP LRP12 LSM7 LSS LY6E LYAR MACF1 MAL MAP4K4 MAZ MCM2 MCM3 MCM4 MCM7 MDH2 METAP2 METTL26 MID1IP1 MKI67 MKNK2 MMAB MMP24OS MPC1 MRPL11 MRPL12 MRPL3 MRPL4 MRPS15 MRPS33 MRPS34 MRPS6 MRTO4 MSMO1 MT-ATP6 MT-CO1 MT-CO2 MT-CO3 MT-CYB MT-ND1 MT-ND3 MT-ND4 MTHFD2 MVD MYB MYC MYL6 MYO1G MYO7B MZB1 MZT2A NAA38 NACA NAP1L1 NASP NBDY NDUFAF3 NDUFB10 NDUFB2 NDUFS6 NEK7 NHP2 NME1 NME4 NOB1 NOLC1 NOP56 NPM1 NPM3 NTHL1 NUCLEOLIN NUDC NUDT8 NXN OST4 P4HA1 PA2G4 PAFAH1B3 PAG1 PAICS PARP14 PCLAF PDE3B PDIA6 PDLIM1 PECAM1 PFDN2 PFDN6 PFN1 PHB1 PHGDH PHPT1 PIK3R1 PIP4K2A PKM PNISR PNRC1 POLD2 POLG POLR2A POLR2L PPA1 PPDPF PPIA PPM1G PPP1R12A PPP1R14B PRELID1 PRKCA PRKCB PRKDC PRMT1 PRMT2 PRXL2A PSAP PSAT1 PSMA3 PSMA5 PSMB2 PSMB5 PSMB6 PSMB7 PSMB8 PSMC3 PSME2 PTGES3 PTMA PTPRC PUM3 QPRT RAB33A RACK1 RAD21 RAN RANBP1 RBM3 RBMS1 RCC2 RFLNB RNASEH2B RNASEH2C RPL10 RPL10A RPL13A RPL14 RPL22L1 RPL24 RPL28 RPL29 RPL3 RPL4 RPL5 RPL6 RPL7 RPL7A RPL7L1 RPLP1 RPS10 RPS28 RPS7 RPS9 RPSA RSL1D1 RSL24D1 RSRP1 RUVBL1 RUVBL2 S100A10 SCAND1 SCD SEC61G SERBP1 SESN3 SET SH2D1A SH3BP5 SH3KBP1 SINHCAF SIPA1L2 SIVA1 SLA SLC25A5 SLC25A6 SLC38A2 SLC3A2 SLC5A3 SLFN5 SMARCC1 SMDT1 SMIM14 SMIM24 SNRNP70 SNRPA1 SNRPB SNRPD1 SNRPE SNRPF SNU13 SOD1 SOX4 SPON2 SQLE SREBF2 SRM SRSF2 SRSF5 SRSF7 SSBP1 SSBP2 SSR3 SSRP1 STIM2 STIP1 STK17A STK17B STOML2 SYNCRIP TAF1D TAX1BP1 TCERG1 TCOF1 TCP1 TFRC THYN1 TIMCC TIMM13 TIMM8B TKT TLE4 TMBIM6 TMED3 TMEM160 TMEM41B TMEM97 TMSB10 TMSB4X TNRC6C TOMM40 TPM4 TPT1 TRAPPC1 TSC22D1 TSHR TSR1 TTC14 TTC3 TUBA1B TUBA1C TUBB TUBB4B TUFM TXN UBE2C UBE2H UFC1 USP47 USP7 VAMP2 VDAC1 WDR26 WSB1 XRCC5 XRCC6 YARS1 YBX1 YDJC ZNF292 ZNF689

Column: jci-132-157281-s195.xlsx-DEG_AZDviBET-Unnamed_0
Caption: Supplemental data set 1
Genes (572): AAK1 ABCB10 ABI1 ABLIM1 ACAP2 ACAT2 ACLY ACTG1 ACTN4 ADA ADAM10 ADD3 ADI1 AEBP1 AHSA1 AIF1 AKAP9 AKR7A2 ANAPC11 ANAPC16 ANKRD12 ANP32A ANP32B ANP32E APLP2 APRT ARID4B ARIH1 ARL2 ARL3 ARL6IP1 ARLN ARPC1B ARPP21 ARRDC3 ARRDC4 ATF4 ATP11B ATP5F1D ATP5F1E ATP5MC1 ATP5MG ATP5PD ATP6V0A1 ATXN7L3B AUTS2 BATF3 BBLN BCAT1 BNIP3 BNIP3L BRD2 BRIX1 BST2 BTF3 BTG1 BTG2 BUB3 BUD23 BZW2 C12orf57 C1QBP C21orf58 C6orf62 C6orf89 CACYBP CALM1 CALR CAMK4 CASP8 CBX3 CBX5 CCDC34 CCDC92 CCNI CCNL1 CCT2 CCT3 CCT4 CCT5 CCT6A CCT7 CCT8 CD3E CD3G CD7 CD79A CD82 CDCA7 CDK4 CDK6 CDKN1B CDKN2D CENPV CEP85L CGGBP1 CHCHD2 CHD2 CHD3 CHI3L2 CHMP1B CIRBP CLIC1 CLK1 CLPP CMC1 CNBP COMMD6 CORO1A CORO1B COTL1 COX17 COX20 COX6A1 COX6C COX7A2 COX7B COX8A CTR9 CTSG CUTA CXCR4 CYCS CYFIP2 DAD1 DAZAP1 DCP2 DCTN3 DCTPP1 DCXR DDIT4 DDX17 DDX21 DDX3X DDX5 DDX6 DHCR24 DHCR7 DKC1 DMAC2L DNPH1 DNTT DYNC1LI2 EBNA1BP2 EBP ECH1 EEF1B2 EFCAB14 EID1 EIF2S2 EIF3I EIF4B EIF4EBP2 EIF4G1 EIF4G2 EIF5A EIF5B ELF1 ENO1 EPHA3 EPM2AIP1 ERG28 ERH ERV3-1 FABP5 FADS1 FAM133B FAM162A FAM89B FARSA FASN FBL FDFT1 FDPS FGFR1OP2 FKBP4 FLNB FRYL FYN GABARAPL2 GADD45GIP1 GAPDH GART GCSH GDF11 GFRA1 GLG1 GLUL GNA15 GNAS GNL3 GPATCH4 GRN GSK3B GSTO1 GSTP1 GSTZ1 GTF2H5 GTF3A GTF3C6 GTPBP4 GYPC H1-0 H1-10 H2AX H2AZ2 H3-3A H3-3B HAPSTR1 HDGF HEXIM1 HIGD2A HIPK1 HK2 HLA-B HMGA1 HMGB2 HMGCR HMGCS1 HMGN2 HNRNPD HNRNPH1 HOOK3 HP1BP3 HSP90AA1 HSP90AB1 HSP90B1 HSPA8 HSPA9 HSPD1 HSPE1 IARS1 ICAM2 ID1 ID2 ID3 IDI1 IER3 IFI16 IGF2R IGLL1 IKZF2 IL32 INSIG1 INTS6 IPO5 ITGA4 ITGB1 ITM2B ITM2C JAK1 JTB JUN JUND KDM5B KDM6B KIDINS220 KLHL24 KMT2C KPNA2 KPNB1 KRCC1 KTN1 LARS1 LCK LDHA LDHB LEF1 LGALS1 LGALS9 LMO4 LNPEP LRP12 LRRC1 LSM7 LY6E LYAR LZTFL1 MACF1 MAGED1 MAN1A2 MAP1LC3B MAP4K4 MARCKSL1 MBD5 MCM7 MCRIP1 MDH2 MED13L MED17 METAP2 METTL26 MGST3 MKNK2 MMP24OS MPC1 MRPL11 MRPL12 MRPL3 MRPS15 MRPS33 MRPS34 MRPS6 MRTO4 MSMO1 MT-CO1 MT-CO2 MT-CO3 MT-CYB MT-ND3 MT-ND6 MTHFD2 MVD MYB MYC MYL6 MYO1G MYO7B MZB1 MZT2A MZT2B NAA38 NBDY NCOA3 NDUFA1 NDUFAF3 NDUFB1 NDUFB10 NDUFB2 NDUFB3 NDUFS6 NEK7 NHERF1 NHP2 NME1 NME4 NOLC1 NOP56 NPM1 NRN1 NUCLEOLIN NUDC NUDT8 OGA OST4 P4HA1 PA2G4 PAFAH1B3 PAICS PAIP2 PARP14 PBRM1 PCBP1 PCBP2 PDE3B PDIA6 PDLIM1 PECAM1 PELI2 PFDN2 PFKFB3 PFN1 PGK1 PGM2L1 PHB1 PHF20L1 PHGDH PHPT1 PIAS1 PIK3R1 PIK3R3 PIP4K2A PJA2 PKM PNISR PNRC1 PNRC2 POLD2 POLE4 POLR2A POLR2L PPA1 PPIA PPM1G PPM1L PPP1R10 PPP1R12A PPP1R14B PRDX1 PRDX5 PRELID1 PRKCA PRKCB PRKDC PRMT1 PRMT2 PRXL2A PSAP PSAT1 PSMA3 PSMB5 PSMB6 PSMB8 PSMC3 PSMD7 PSME2 PTEN PTP4A2 PTPRC PTPRK PTTG1IP QPRT RAN RANBP1 RB1 RBM39 RBM4 RBM48 RCOR1 RNASEH2B RNASEH2C RORA RPL22L1 RPL28 RPL3 RPL36 RPL39 RPL7L1 RPLP1 RPS11 RPS12 RPS15 RPS15A RPS20 RPS21 RPS27 RPS28 RRM2 RSL1D1 RSRP1 RTF1 RUNX1 RUVBL1 RUVBL2 RYBP S100A10 SAP30 SARAF SCD SEC61G SECISBP2 SELENOW SEPTIN7 SERBP1 SERTAD2 SESN3 SET SH3BGRL3 SINHCAF SIPA1L2 SIVA1 SKP1 SLA SLC12A6 SLC2A11 SLC38A1 SLC38A2 SLC3A2 SLC44A1 SLC5A3 SLFN5 SMC4 SMDT1 SMIM14 SNAPIN SNRPA1 SNRPB SNRPD1 SNRPE SNRPF SNU13 SOX4 SPTAN1 SQLE SRM SRSF10 SRSF5 SSBP1 SSBP2 SSRP1 STIM2 STIP1 STK17A STK4 STMP1 STOML2 SVBP SYNE2 TAX1BP1 TCERG1 TCF25 TCOF1 TCP1 TERF2IP TFDP2 TFRC TGOLN2 THEMIS TIMCC TIMM13 TIMM8B TKT TLE1 TLE4 TMA7 TMBIM6 TMED3 TMEM147 TMEM160 TMEM18 TMEM41B TMEM65 TMEM97 TMSB10 TMSB4X TNRC6C TOB1 TOMM40 TOP1 TPM4 TPT1 TRIM33 TRIM8 TSC22D1 TSHR TTC14 TTC3 TUBA1B TUBA1C TUBB TUBB4B TUFM TXN UBA52 UBE2H UFC1 UQCRB USP11 USP47 UXT VAMP2 VPS13C VPS29 WDR26 WSB1 XRCC5 XRCC6 YARS1 YBX1 YBX3 YDJC YWHAZ ZFP36L1 ZKSCAN1 ZNF217 ZNF292 ZNF33A ZNF518A ZNF654 ZNF655 ZNF689 ZYG11B
